Paper: PMC7479113
Gene lists read by software from the paper's tables and supplementary files (Rummagene). Names were converted to human gene symbols, whatever the organism studied; row order is not kept.

Column: 41598_2020_71775_MOESM1_ESM.docx-1-Gene
Caption: were available for 24 of the EBVaGCs from the TCGA cohort (see Supplementary Figure **S1**)  Supplementary Information 1
Genes (16): HLA-DOB, HLA-DPA1, HLA-DPB1, CD74, HLA-DQB2, HLA-DQA2, HLA-DMB, HLA-DOA, HLA-DRB5, RFX5, HLA-DQA1, HLA-DQB1, HLA-DMA, HLA-DRB1, HLA-DRA, CIITA
